Paper: PMC7131892 (part 96 of 222)
Gene lists read by software from the paper's tables and supplementary files (Rummagene). Names were converted to human gene symbols, whatever the organism studied; row order is not kept.

Column: NIHMS1554664-supplement-Sup_DataSet_4.xlsx-GO_BD_AB-Unnamed_19
Genes (237): ABAT, ACAP1, ACTN1, ACTR2, ADPRH, ADRB1, ADSS2, AGT, ALKBH1, AP3D1, APOA1, APOC4, APOE, ARAP2, ARHGEF5, ASPM, ASS1, AXIN1, B4GALT1, BACH2, BAHD1, BBS7, BCAS2, BET1, BRCA2, BRD3, BRD4, CALCOCO1, CARS1, CCT8, CDON, CEACAM1, CEACAM6, CENPA, CEP104, CEP68, CHRNA3, CLK2, CRH, CRISP3, CX3CL1, CXCL12, DAPK2, DBN1, DHH, DHODH, DHX32, DOT1L, DRD2, DUSP10, EGF, EGLN2, EIF4A1, ELL3, ELOVL5, ENO1, EP300, EPC1, EPHA3, ERCC8, ERI1, EXOSC8, FBH1, FBXW7, FCF1, FGFR3, FHOD1, FOXO3, FURIN, FUT8, FYN, GABRG2, GAPDH, GCH1, GGA2, GGT1, GLI1, GLI3, GNAI3, GOPC, GRIN2A, HDAC4, HDAC5, HMGN2, HNRNPC, HOMER2, HRH2, HRH3, HSCB, HSP90AA1, HSP90AB1, HSPB1, HTR2B, IFNB1, IFT57, IFT81, IGF1, INHBA, ISL1, ITGA4, JKAMP, JPH4, KAT6B, KCNS1, KDELR1, KDM1B, KDM6B, KIF13B, KIF1C, KIF22, KIF26A, LBP, LCAT, LIMA1, LNPK, LRP8, LTF, MACROH2A2, MAK, MAP2K1, MAPK14, MAPK3, MAPK8IP1, MELK, MFGE8, MGST1, MGST2, MMP9, MOCS3, MYH8, MYOD1, MYOM2, MZB1, NAPEPLD, NAV3, NCAPH, NDE1, NDFIP1, NECTIN1, NEURL1, NGEF, NLN, NME2, NME7, NMT1, NOS1AP, NOX4, NR1H3, NTSR1, OPRL1, P2RX7, PALS1, PARP9, PDE8A, PDIA5, PEX12, PIH1D1, PIK3CB, PIK3R1, PIWIL2, PLK1, PMPCB, POLA2, PPARGC1A, PPM1M, PRDM16, PRKAR1A, PRKCZ, PRSS8, PSEN1, PSMD5, PTBP1, PTGS2, PTPRN, PYDC1, RAB27B, RAB3GAP1, RABGAP1, RAD50, RAD51, REEP2, RIMS1, RNASEL, RPL8, RTN4R, RTRAF, SCFD1, SEC14L2, SEC22C, SF3A2, SLC10A1, SLC22A13, SLC26A1, SLC26A8, SLC44A3, SLC46A1, SMAD7, SMARCB1, SMC2, SNRNP200, SNRPA, SNTG2, SOD1, SPINT4, SRPK2, SRSF12, STARD9, STK4, STMN2, STYK1, SUGP1, SULT2B1, SYT1, TACC3, TAOK2, TCF3, TDP2, TFAP2E, TGFB1, THY1, TJP2, TNPO1, TNRC6B, TP53, TP53INP2, TP73, TSEN2, TSEN34, UBE2D2, UBR1, VCL, WASHC4, WDR19, WDR82, WHRN, WNK1, YEATS4

Column: NIHMS1554664-supplement-Sup_DataSet_4.xlsx-GO_BD_AB-Unnamed_20
Genes (229): AARS1, ABHD6, ABL1, ACHE, ACOX3, ACSS1, ADORA2A, AGO1, AK3, AKAP9, AKT1, ALOX5, ANGPTL4, ANKRD13C, APAF1, APOBEC3G, APOC2, APOE, ARFIP2, ASPM, AXIN1, BAG5, BID, CACNA1I, CAD, CAMK2B, CBL, CCDC88C, CCL7, CCND1, CCT3, CCT4, CDAN1, CDH1, CEACAM1, CEP68, CHD5, CHRNB4, CLEC16A, CLIP3, CNTN1, COPE, CPSF4, CRY2, CTDNEP1, CTSZ, CUL1, CYBA, DAB2IP, DAG1, DAO, DBR1, DCLRE1B, DHX36, DISP2, DLG4, DMRTA2, DMXL2, DNAJC3, DNM2, DOT1L, DRD2, DRD4, DSG2, DTNBP1, DUSP10, EDN1, ELOC, EP300, ERP29, FCER1G, FGF22, FMO1, GGTLC2, GHRL, GNAT2, GNMT, GOLGA4, GOPC, GUCA2B, GUCY2C, H6PD, HARS2, HAS1, HHAT, HNRNPK, HOMER2, HPCA, HRH2, HSPA5, IFT81, IGF2, IRAK3, ISL1, ITCH, ITGA6, JAK2, KAT2B, KCNQ1, KIAA0586, KIF15, KIF17, KIF1A, KIF20B, KIF21B, KLC2, KLHL41, KMT2D, LCP2, LMF1, LUC7L2, LUC7L3, LYPLA2, MAP1LC3A, MED1, MEGF8, METTL4, MIMS2, MMACHC, MMUT, MOCS1, MRE11, MRPL16, MVP, MYBPH, NAV3, NDUFA13, NPC1L1, NR1H4, NRP1, NSF, NTSR1, NUSAP1, OAZ3, OGDH, OPRK1, OSBPL2, PHGDH, PIGT, PKHD1, PLA2R1, PLCB4, PLCG1, PML, POLQ, POP7, POU2F2, PPARGC1A, PPP1R1B, PPP2R5B, PPP3CA, PRKCZ, PRKN, PROX1, PRPF3, PRPF31, PSIP1, PSMA6, PSMD8, PTGS2, PTK2, PTPN22, PTPRN, PTPRU, RAB10, RAB33B, RAB3GAP1, RALBP1, RBM24, RCL1, REEP1, RELA, RFC1, RHOA, RIGI, RNF43, RNF7, ROGDI, SACK1A, SEMA3A, SEZ6, SH3RF2, SKIL, SLC11A1, SLC24A2, SLC25A12, SLC25A17, SLC26A7, SLC2A1, SLC4A5, SLC7A6, SMAD7, SMARCA4, SMARCB1, SNAI2, SNAP23, SNAPIN, SOAT1, SP140, SPTBN1, SPTBN5, SRF, SRI, STUB1, STXBP1, SYT1, TACR2, TAOK2, TBC1D2, TBXA2R, TENT4B, TERF1, TERF2, TESC, TGFBR1, TGM7, TLR3, TNC, TSPO, TTC21B, UBASH3A, UBE2G1, UBXN10, VEGFC, VPS18, WFDC8, WFS1, YKT6, ZFYVE27

Column: NIHMS1554664-supplement-Sup_DataSet_4.xlsx-GO_BD_AB-Unnamed_21
Genes (226): ABHD17A, ACKR3, ACTN2, AP3B1, APOBEC3D, APOC2, ARHGEF2, ARSB, ATP1B3, ATP2B1, ATP6V0A4, BAG4, BEST1, BOD1L1, BPI, BRMS1, BTBD1, CABIN1, CALM3, CANX, CBX3, CCAR2, CCL2, CDADC1, CDCA5, CDK6, CELSR1, CEMIP, CHRNA4, CHRNB2, CLP1, CNEP1R1, CNOT1, CNR1, COBL, CROCC, CUL1, CYP1A2, DAB2IP, DCDC2, DCN, DDX11, DEPDC1, DGKG, DHX15, DLG1, DLG2, DNMT1, DOP1A, DRD2, DTNBP1, DYNLRB1, EIF2S1, EIF2S2, ELAVL1, ENAH, ENO1, ENPP1, ERLIN1, EXOSC9, EYA1, EZH2, EZR, FBXL2, FKRP, FMO2, FNDC5, FSCN1, FSTL4, GANAB, GBF1, GDI2, GEMIN5, GNA15, GNMT, GOPC, GOSR2, GRIN3B, GRK4, GSK3A, GSTZ1, H2AZ2, HDAC2, HGF, HIF1A, HIF3A, HNRNPA2B1, HOMER3, HPR, IDH3B, IFT122, IGF1, IL23A, INPP5K, IPCEF1, ISL1, ISYNA1, ITIH3, JPH2, KAT6A, KCNA2, KCNAB2, KCNC1, KCNH2, KCNJ2, KCTD13, KIF14, KIF2A, KIF3A, KLC2, KLHL18, KLHL3, KMO, KRAS, LAMA3, LHX3, LSM5, MAEA, MAPK1, MAPK3, MAU2, MCM3AP, MED1, MEF2C, MET, MPV17L, MRPL11, MXI1, MYBPC3, MYDGF, MYO16, NAA40, NAPA, NEDD4, NEK1, NLRX1, NME7, NOS1, NUS1, PAF1, PCGF5, PDE4DIP, PDGFRA, PEAK1, PEX7, PHF23, PITX3, PLAUR, PLCB2, PLPPR5, POLB, POLR2F, POLR3B, PPP3CA, PRKAR2A, PRKCD, PRKCZ, PRNP, PSD, PSEN1, PSMA2, PSMC6, PTPN5, PXN, QKI, RAB29, RALBP1, RAN, RC3H1, RHOA, RIMBP2, RP1, RPP14, RPP30, RPS3A, SCAMP1, SEC22C, SEC23IP, SETMAR, SF3A3, SHH, SIX3, SLC18A2, SLC22A14, SLC22A25, SLC2A3, SLC34A2, SLC37A1, SLC3A2, SLFN11, SMARCA4, SNAP47, SNX10, SNX25, SOCS3, SPAST, STARD3, STK11, STK3, STMN1, STMN4, STX1B, STX4, SUMO2, SYT1, TARS1, TBPL1, TDG, TESK2, TFDP2, TGFBR1, TIMM9, TMEM170A, TNRC6B, TP53, TRPV4, UBR2, USP28, UTP20, VAX1, VDAC3, VIM, VRK2, WAC, WIPI1, WWTR1

Column: NIHMS1554664-supplement-Sup_DataSet_4.xlsx-GO_BD_AB-Unnamed_22
Genes (229): ABITRAM, ABL1, ACAA1, ACAT1, ACTN2, ADAR, ADCY7, ADGRL1, ADK, ADORA2A, AGO3, AGT, AHSA1, AK3, ALKBH1, AMPD3, ANK3, ANP32E, ANXA1, APOC4, APOE, ARID1A, ARL6IP1, ASB1, ASTL, ATP2B4, ATP6V1H, BAG5, BLOC1S1, BMAL2, BMPR1A, BRAF, BRD8, CALM3, CAMKK2, CAMSAP3, CAPG, CAPZB, CAVIN1, CBX5, CCDC88C, CCL8, CD59, CD6, CD74, CDC25C, CEACAM5, CHD8, CHEK2, CHRNB4, CIC, CIT, CLCN3, CLTA, CNPY2, COX6A1, CRP, CRYM, CTCF, DCPS, DHDH, DLD, DNM1, DRD2, DYDC1, EIF4G1, ENDOG, ERN1, ETV2, EXOSC2, EZR, FCHO2, FGFR1, FOXO1, FTO, GAB2, GABRA4, GAL3ST1, GCK, GCKR, GCLM, GLI3, GML, GNB1, GOSR2, GPC1, GSS, GSTO2, GUCA1A, GUCY1B1, HDAC5, HIP1, HIRA, HMGCR, HSP90AB1, HSPB1, IFT22, INS, IRF4, ISL1, KCNQ2, KCTD2, KDM4C, KLHL24, KPNB1, KSR1, LIMCH1, LRP6, LTF, LUC7L3, LZTS1, MAP2K1, MAPK8IP1, MARK2, MED1, MEPCE, MINPP1, MTIF2, MYO1C, MYO3A, NCAPD3, NCDN, NCK2, NCOA2, NEDD4, NEK10, NELFA, NOS2, NPPA, NR1H2, OBSL1, ODF2L, OLFM4, OPN1SW, OSBPL10, PABPN1, PACSIN2, PARP10, PAX2, PCGF3, PDXK, PEMT, PFN2, PHF20, PHLDB1, PI4K2A, PICK1, PIK3AP1, PIK3CB, PIN1, PIP, PKM, PKP2, PLA2G4F, PLEKHO1, PNKP, POLB, POP5, PPARGC1A, PPP1R16B, PPP1R9B, PPP2R5A, PRKCH, PRMT1, PRPF39, PSMA3, PTGS1, PTPN2, PTPN6, RAB35, RABEP1, RAPGEF5, RARS1, RBBP5, ROGDI, RPL19, RRP36, RTN4R, SELENOK, SERPINI1, SFRP2, SGCZ, SHH, SHTN1, SLAIN2, SLC19A1, SLC19A2, SLC22A12, SLC22A3, SLC26A9, SLC6A1, SLC6A4, SMARCD3, SNAP29, SOCS1, SOD3, SORBS1, SORT1, SPTB, SRF, STAT3, SUFU, SYVN1, TAF4, TAOK2, TGM4, THRA, TLR4, TMEM230, TNK2, TOP2B, TP53, TPM1, TRIM24, TSC2, TSEN2, TSG101, TTBK2, TTC21A, U2AF1, UBR2, USP13, VAMP3, WNK1, WWTR1, XRCC3, YES1, ZBTB7B, ZNF385A

Column: NIHMS1554664-supplement-Sup_DataSet_4.xlsx-GO_BD_AB-Unnamed_23
Genes (216): ABCC3, ACADVL, ACVR1, ACVR1B, ADAR, ADCY4, ADD2, ADORA2A, AHNAK, AKAP6, APOA1, AREG, ARID4B, ARID5B, ATG4D, ATL3, ATP1A1, ATP2B1, AZGP1, BCL2L12, BECN1, BLM, BMAL1, BRAF, BTBD1, CALM3, CBS, CCL1, CCNY, CEACAM5, CENPM, CHMP2A, CLASP1, CNN2, CPS1, CPSF4, CRY1, CSF3, CSK, CSNK2A2, CTNNA1, CTSH, CYP26A1, DARS1, DBX1, DCPS, DCST1, DDHD2, DDX5, DDX6, DGAT2, DISC1, DLG2, DNM2, DTX3L, EFL1, EFTUD2, EHD2, EMG1, ENPP1, ENPP7, ENTREP3, ERLIN2, ESCO2, ETFB, EZH2, F7, FAF1, FAIM2, FAM13B, FEN1, FERMT1, FES, FGF20, FGFR1, FKBP8, FLT3LG, FMO2, FSTL4, FZD3, GAL, GCHFR, GCN1, GDAP1, GNAI3, GRIA2, GSDMD, GTF2F2, GUCY1B1, HDAC5, HDGFL3, HIRIP3, HMBOX1, HPS3, HPS4, HSP90AA1, HTR1B, HTR2B, IFI16, IFT140, IGFBP4, IL6, INPP4B, IPO5, IRAK3, ISL1, ISY1, ITGA4, ITGB3, KANSL3, KCNA1, KCNA2, KCNB1, KIF3A, KLHL29, LAMC2, LARS1, LGMN, MAP2, MAP2K3, MDH2, MFHAS1, MGARP, MYH7B, MYOM3, NACC2, NANP, NCAPH2, NEDD4, NFE2L3, NFKB1, NNT, NR1H4, NR4A2, NUCLEOLIN, OPRK1, PAWR, PEX5L, PFDN4, PFKP, PICALM, PIK3CB, PPARGC1A, PPIG, PREX1, PRKCQ, PSMC1, PTPRN, RAB11FIP3, RAB3B, RAB3GAP1, RAD51, RALBP1, RELA, RGS9, RHOQ, RIMS1, RNF125, ROCK1, RPA1, RPP25, RPRD1B, RPTOR, RRAGD, RRM2B, RRS1, S100A1, SAG, SAMHD1, SC5D, SETD3, SEZ6, SH2B2, SIGLEC10, SIRT1, SLC12A2, SLC22A13, SLC22A6, SLC26A9, SLC4A5, SLC5A1, SMURF1, SNAI2, SNX3, SOX15, SOX6, SPAST, SRPK1, STAMBP, STRAP, STX1B, SUPT6H, SYK, SYNE1, SYT4, TBC1D10A, TCIRG1, TCP1, TGFB1, THRA, TIMP3, TK2, TOE1, TP53BP1, TRIO, TRPV4, TTN, TXK, VPS9D1, WFDC12, WIPI1, WNT5A, XRCC3, ZAP70, ZBTB7B, ZFHX3

Column: NIHMS1554664-supplement-Sup_DataSet_4.xlsx-GO_BD_AB-Unnamed_24
Genes (210): ABCC9, ABHD17C, ACACB, ACTA2, AKR1B1, AKT1, AKT2, APOE, ARHGAP31, ARHGEF5, ARL6IP1, ARNT, ASF1A, ASH1L, ATL1, ATP1A1, ATP1A3, ATP5F1B, CACNA1D, CACNG5, CALCA, CALCRL, CALM3, CAMK2B, CAMKK2, CAMSAP3, CBX5, CCT6B, CD6, CD74, CDKN1B, CENPT, CHERP, CHRNA3, CIP2A, CMTM6, CNOT2, COMMD6, CSK, CTNNA2, CTSC, CWC22, CYBA, DAB2IP, DDHD2, DDX28, DERL2, DGKG, DHX15, DLG4, DNAJC3, DNAJC5, DNM2, DNTT, DROSHA, DZIP1, EIF2B3, ENO2, EPS15, ERBIN, ERI1, EVX1, FARSB, FERMT2, FGFR1, FGFRL1, FMC1-LUC7L2, FOLR1, FTCD, GABRG2, GLRA1, GLS2, GREM1, GRIN2A, GSR, HBEGF, HDAC7, HES1, HIRA, HPS6, HSP90AA1, HSP90AB1, HTR1A, HTR2B, IFI16, IFIH1, IFT172, IFT54, IGFBP5, IL2, INPP5K, JAK2, KAT6B, KBTBD7, KCNB1, KDM1B, KDM4A, KIF22, KIF3A, KLC1, KRI1, LPO, MED24, MPV17, MVK, MXD1, MYH10, MYLK, MYOC, NAPEPLD, NDE1, NME7, NR1H3, NSD2, OXT, PCM1, PIAS1, PIK3R3, PIN1, PINK1, PKHD1, PKM, PLA2G4E, PLCH1, PMP2, PMVK, POP7, PPP2R1A, PPP2R5B, PREX2, PRKAR1A, PRMT7, PRODH, PRPF40B, PSEN1, PSMB5, PTGES3, PTH1R, PTK2B, PVRIG, PYGO2, QKI, RAB17, RAB3C, RAB5C, RAD18, RANBP3, RAP1A, RECQL5, RETN, RFC2, RHOA, RNASE1, RPP14, RPS3, RRAGD, RTN4, SCN9A, SCNN1G, SDHB, SERPINE2, SESN1, SGSM3, SHH, SHISA5, SIK1, SIRT1, SLC11A1, SLC22A1, SLC26A6, SLC4A5, SLC8A3, SMARCA4, SNAP29, SNX1, SOD1, SPATA7, SPHK2, SSB, STAP1, STK11, STYXL1, SUMO2, SYT1, SYT4, TAB2, TBC1D22B, TCF12, TEK, TERF2, TERT, THBS1, TIRAP, TK1, TP53, TPM3, TRIM28, TRPM5, TSEN54, UBASH3B, UBE2E3, UGDH, USP10, USP36, WDR5, WFDC5, YIPF1, ZDHHC24, ZNF106, ZNF830

Column: NIHMS1554664-supplement-Sup_DataSet_4.xlsx-GO_BD_AB-Unnamed_25
Genes (199): ABL1, ABL2, ACVR1, ADAMTS13, ADCY3, AHCY, AICDA, AK3, AK8, AKT1, APC, APOA2, APOC2, ARHGEF2, ARRB2, ATCAY, ATP1B3, AXL, BLOC1S4, BMAL1, CACNA1S, CALM1, CAVIN2, CCAR2, CCL20, CCR7, CCT7, CDH3, CEP131, CHMP2A, CHRNA2, CHRNB2, CNOT1, CNTLN, COPZ1, COX6A1, CRHBP, CRK, CST6, CTCF, CTNNA2, CUL3, CYB5R3, CYP46A1, DAPP1, DDX23, DEPDC1B, DGKA, DLST, DLX3, DNM2, DNMT1, DTX3L, ELP4, EPM2A, ERBB3, ETHE1, EXO1, FAF1, FAM20A, FGF20, FKBP1A, FLOT2, FURIN, GAL, GATAD1, GGT1, GHRHR, GLI3, GLS2, GNA15, GNAO1, GNB3, GOLGA5, GPAT2, GSTP1, GUCY2C, HDAC7, HGF, HNF1A, HNRNPK, HNRNPM, HR, ID2, IKZF2, INPP5K, ITGA8, JPH4, KATNB1, KCNA4, KCNN4, KITLG, KMO, KMT2B, KPNB1, LIMA1, LRRC52, LRRC8A, LUC7L2, LY96, MACROH2A1, MAK, MAN1A1, MAP2, MRAS, MYDGF, MYOM2, N4BP1, NCAPG2, NDE1, NFATC4, NGDN, NKX3-1, NME6, NMT1, NOP53, NOX4, NPY2R, NRDE2, NSF, OTOF, PARN, PCGF6, PDE4D, PDGFD, PECR, PEX11A, PIK3R2, PIN1, PLCD4, POP5, PPARGC1A, PPP1R9B, PPP5C, PRKCA, PSEN1, PSMA6, PTN, RAB5B, RAD51, RANBP3, RHOA, RIGI, RIMS1, RNASEL, RNF138, RNF19A, RNF34, RORA, RPF2, RPL8, RWDD3, SARS2, SCAP, SEL1L, SEZ6, SF3B6, SHH, SLC11A1, SLC22A6, SLC25A20, SLC26A8, SMURF1, SNAI2, SNAPIN, SNRPD3, SOCS5, SORBS2, SPOP, SRD5A1, SSBP2, STUB1, TAF4, TAS2R1, TENT4A, TF, TIA1, TIGAR, TLN1, TLR9, TMED2, TNR, TRIB2, TRIM24, TRIM59, TRIM9, TRPM5, TXK, UBR1, USH2A, USP36, VPS35, VRK3, WARS2, XRN1, YBX3, YWHAH, ZBTB16, ZNF365

Column: NIHMS1554664-supplement-Sup_DataSet_4.xlsx-GO_BD_AB-Unnamed_26
Genes (198): ABAT, ADCY2, ADGRA2, ADRB1, ADRB2, AGO2, AGO3, ALDH5A1, ANXA1, ARB2A, ARHGEF5, ARIH2, ARRB1, ATAD2B, AVPR1A, BAIAP2L2, BCAR1, BLOC1S5, BRAF, BRCA1, C1QTNF2, CAPN10, CASP1, CAT, CCND1, CD2, CD74, CDK5RAP2, CDYL, CFL1, CHI3L1, CHRNA10, CHRNA3, CLASP1, CLP1, CLTC, CLU, CNGB1, COL7A1, COMT, CPS1, CRK, CST1, CUL3, CYP2D6, DARS2, DEPDC1B, DLX2, DNM2, DPM2, DRD2, DRD4, EDC3, ELAC1, ELOVL2, ENO1, EPCAM, EPO, ERBB3, ERGIC2, ESPL1, FEN1, FGD3, FGF14, FOXRED2, G3BP2, GBE1, GLRA1, GNB5, GNPAT, GRIN2A, GSG1, HAMP, HDAC5, HDAC9, HLTF, HMGCR, HSP90AA1, IGSF9B, IL12RB2, ING2, KCNIP3, KDM3A, KDM4A, KLF10, KLHL31, LGALS9, LHX3, LMAN2L, LNX1, LRPPRC, MALT1, MAP2, MARK2, MBIP, MEF2C, MGST2, MKNK1, MRI1, MYBPC2, MYH7B, MYO9A, NDUFA13, NFATC1, NFATC2, NFKB1, NGEF, NHERF1, NOS1, NOS1AP, NPPA, OCA2, OGG1, OIP5, PARP10, PDCD10, PDE4A, PES1, PHF5A, PHGDH, PI4KB, PIK3AP1, PLEK, PLEKHA1, PMEPA1, PML, POLD1, POLQ, POP4, POU1F1, PPIP5K1, PPM1F, PPP1R9B, PPP2R1A, PRKACB, PSME2, RAB35, RAP2B, RAPGEF6, RASAL2, RBBP4, RFFL, RFTN2, RGS4, RIOX2, RNF19A, RPL12, SACK1B, SART1, SCNN1B, SEC24A, SEC61B, SENP2, SF3B1, SLC18A2, SLC24A3, SLC25A42, SLC26A6, SLC4A9, SMG6, SNCA, SPDL1, SPINT1, SPTBN5, SRSF9, STAR, STARD9, STAT3, STK11, STMN1, STXBP1, SYT1, SYT9, TAOK2, THPO, TIMM44, TMEM108, TNFSF11, TSPAN32, TTN, TUBG2, TULP1, TUT4, UBE2D1, UBE2I, UQCRQ, USP13, USP2, UTP3, VMP1, VTI1B, WDR19, WDR47, XRCC1, YEATS4, ZAP70, ZNF346, ZNF385A

Column: NIHMS1554664-supplement-Sup_DataSet_4.xlsx-GO_BD_AB-Unnamed_27
Genes (196): AARS2, ABCB6, ABCD3, ABCG1, ACACB, ACO1, ADCY9, ADRB1, AK4, AP2S1, ARHGAP10, ARHGEF4, ARL3, ARPC1B, ASF1B, ATP1B3, ATP6V0B, BAX, BCHE, BLOC1S3, BMP2, BMPR1A, CACNA1S, CALM3, CAMK1, CAMSAP2, CASP8, CBLN1, CCNC, CCR2, CDC37, CDC42, CDK5, CDT1, CEACAM1, CHD5, CHRM3, CHRNB3, CHRNB4, CHRNE, CKAP2, CLU, CNOT1, COPB1, COX7A2, CRH, CRMP1, CSPG5, CTNNA1, CYBA, DBR1, DENND1A, DGKA, DHFR, DHX15, DLG1, DLG2, DNAH5, DYNLL1, EEA1, ESRRB, EZR, F2RL1, FABP4, FASTKD5, FCER1G, FGF1, FOXJ2, FOXO3, GALR2, GAP43, GCKR, GLDC, GNB1, GSN, GUCA1B, H3C13, HDAC1, HDAC4, HGF, HNF4A, HNRNPA1, HNRNPA2B1, HPS6, HSP90AB1, IFT122, INPP5D, INSR, INTS7, JMJD1C, KCNA5, KCNJ11, KIF22, KIF9, KLHDC7B, LCAT, LDLR, LGMN, LIMCH1, LMAN1, LRRC8A, LTF, LZTS1, MAIP1, MALT1, MDGA1, MEP1B, MORC1, MPV17, MRPS9, MT3, MTCL2, MYL3, MYOD1, NBN, NDUFA13, NME6, NME9, NOS1, NOX4, NR1H2, NR1H3, NRP2, NRXN3, NSF, OLFM2, OSBPL8, PAIP2B, PARK7, PBLD, PCID2, PFN2, PHF23, PIK3IP1, PIK3R2, PLPP1, PML, POLB, POP7, PPM1B, PRKAG3, PRKCE, PRMT5, PRPF3, PRPF39, PRRX1, PSMA7, PTGER3, PTK2B, PTPN6, PTPRO, RAB2A, RAB3B, RELA, RHNO1, RHOA, RIMS1, ROGDI, RPL26, RTF1, RTN4R, RTP1, SEMA3A, SERPINB9, SIKE1, SLC18A3, SNCA, SNPH, SNW1, SPI1, SPINT2, SQLE, SRC, SUMO2, TCF12, TCHP, TNIP3, TP53, TP63, TRIAP1, TRPV4, TSG101, TSGA10, U2AF1, UBE2E2, UNC13D, USP2, USP33, USP4, VCAN, VLDLR, VRK1, WAPL, WBP2NL, YWHAE, ZBTB7B

Column: NIHMS1554664-supplement-Sup_DataSet_4.xlsx-GO_BD_AB-Unnamed_28
Genes (193): ABCD4, ABITRAM, ACAP1, ACAT1, ADCY1, ADD1, ADORA2A, ADRB1, AGO2, AGO3, AGXT, AKT1, AMN, ANKRD27, AP1G1, AP2M1, ARL6IP1, ASH1L, ATAD5, ATP2B4, BCAR1, BLOC1S2, BMAL1, BNIP3, BRINP1, C2CD5, CACNA1S, CAV1, CBARP, CCKBR, CCL21, CCL25, CD244, CHCHD5, CHRNA3, CHRNB4, CNOT1, COPB1, CORO1A, CTIF, CTNNA1, CTNNB1, CTSA, CUL7, CX3CR1, CYP3A5, DAB1, DAZAP2, DCPS, DKK3, DLG4, DNA2, DNM2, DRD2, DST, DYNLL1, EEF1E1, EIF3E, EML2, ENHO, ESR1, EXO1, FAS, FASLG, FEV, FGFR3, FOXC1, FOXO1, FRK, GDAP1L1, GNAT1, GNB1, GOLGA3, GRWD1, GSK3B, GSR, GUCA1C, HDAC4, HDAC9, HEMK1, HIF1A, HNRNPK, HOMER1, HOXA7, HSD17B1, HTR1B, HTR7, IFT140, INPP5A, INS, IP6K1, ITGAM, KAT2B, KDM4D, KEAP1, KIFAP3, KNL1, LMTK2, LRRC47, MAP2, MAP2K1, MARK3, MCF2L2, MEN1, MGA, MOCS2, MRE11, MRTFA, MTHFR, MTTP, MYH7, NCF2, NECTIN2, NEDD4, NEFH, NEXN, NR1H4, NRCAM, NTRK2, NUSAP1, OGDH, OSBP2, OSM, P2RX7, P4HTM, PACSIN2, PARP14, PASK, PDCD4, PDGFA, PIN1, PKN2, POGZ, POLD1, POLR3K, PPP6R3, PRKCD, PRKCQ, PRKN, PTGS1, PTK6, PTPN21, RAB40B, RARA, RASGRP1, RGS4, RHOBTB1, RPS24, RTF1, SATB2, SCAF8, SCAP, SF3B1, SFPQ, SLC22A5, SLC24A5, SLC25A29, SMAD4, SMURF1, SMYD2, SNRPB2, SPDL1, SPOPL, SPRY2, SPTB, SRP54, STK11, STK39, STX4, STXBP1, SUFU, SUPT20H, TAS2R60, TELO2, TGFB1, TH, THAP11, TIGAR, TMED7, TMEM161A, TNFRSF8, TRAF4, TRIM28, TSPYL4, TTC17, TUBG2, TYMP, UCKL1, VAV1, VNN2, WDR62, YBX1, ZFP36L1

Column: NIHMS1554664-supplement-Sup_DataSet_4.xlsx-GO_BD_AB-Unnamed_29
Genes (188): A2M, ACACB, ACADL, ACADM, ACO2, ACVR1B, ADD1, AGO3, AKAP9, ALKBH2, ANKRD1, ANKRD2, ANO2, APOA5, APOBEC3F, AQP1, ARL3, BBS7, CALCOCO1, CALHM1, CALM1, CALM3, CAPN3, CASQ2, CBLC, CBS, CCKBR, CCR2, CCS, CD14, CDK5RAP1, CHD7, CHEK2, CHRNA3, CHRND, CIZ1, CLP1, CLTCL1, CNGB1, CNN2, CNR1, CNTN3, CROCC, CTBP2, CTTNBP2, CUL1, CUL7, CWC22, CYP2C18, DKK1, DNAJB6, DNM2, DNMT1, DRD3, DSTYK, DTX3L, EDEM2, EGF, EHMT1, ELN, ENDOU, ENG, EPHA3, EVI5L, FKTN, FLOT2, FNBP1L, FOXO3, GAB2, GAL, GCDH, GLO1, GMCL1, GNAI3, GPRIN1, GRAP2, HSP90AB1, IGSF9B, INCENP, ING2, INPP5A, INTS1, IRS2, ISY1, JMJD6, KLHL8, KMT2A, LARS1, LCK, LDLR, LGALS3, LLGL2, LMAN1L, LRPPRC, MACF1, MAP2, MAP2K4, MAPK6, MAST2, MED1, MEGF8, MFN1, MLC1, MTOR, MYD88, NCOA3, NDEL1, NF2, NFYC, NIT2, NLRP2, NME1, NME9, NOS1, NOS1AP, NPFFR2, OASL, OXTR, P2RX7, PANK2, PARN, PARP3, PDK1, PEX16, PGM1, PHACTR1, PIAS4, PIGK, PLCG1, PPARG, PPP2R3A, PRDM2, PRKACG, PRKAR2A, PRKCI, PRPF6, PSMA6, PSMD7, RAB11A, RAB21, RAB38, RAB3B, REEP6, RHOQ, RPL13, RPS15A, RPS8, RRS1, SDHB, SEMA6A, SIKE1, SIRT1, SLC13A5, SLC19A1, SLC1A5, SLC22A3, SLC22A4, SLC2A4, SLC6A1, SLC8A3, SLK, SNAP23, SNRPN, STX4, SYT11, SYT17, TBXAS1, TEKT2, TIA1, TNFRSF1B, TPR, TRAPPC3, TRH, TRIM24, TRPC7, TSPO, TUBE1, UBE2H, UBE2K, UCHL1, VIL1, WBP1, WDR1, WNT1, WWC1, XAB2, ZFPM1, ZNHIT1

Column: NIHMS1554664-supplement-Sup_DataSet_4.xlsx-GO_BD_AB-Unnamed_30
Genes (185): ABL1, ABL2, ADRB3, AFTPH, AGO3, AJUBA, AKR1A1, ALDH18A1, ALDH3A1, AMBP, ANK3, ANXA1, APOA4, AQP3, ARMC8, ATG10, ATP1A4, BBS7, BCL2L12, BIRC3, BMP4, C1QTNF3, CALB1, CASQ2, CAT, CDC37L1, CDC42, CDH3, CDK14, CDK5, CEP170B, CEP55, CHRNB2, CISH, CNGA3, CNOT7, CNTLN, CNTN2, COL17A1, COX7C, CPEB1, CUL7, DAPK2, DBX1, DGKD, DNAJB11, DNAJC3, DNM2, DNMT3A, DUS4L, EDC3, EEF1A2, EEF1E1, EHD1, EPB41L5, ERC1, ERI1, ESRRB, FBP1, FGD4, FHOD1, FTMT, FXR2, GHRL, GNAI2, GPAM, GPER1, GPHN, GRIN2A, GRK2, GSK3B, GSTM3, HACD3, HEXB, HSPB1, HSPD1, HSPH1, HTR2B, IGSF21, ING3, INS, INTS8, IP6K2, IPPK, IRF4, IRS2, ITCH, ITGA8, KAT6B, KCNQ1, KCNS1, KDM4A, KDM4D, KIF13B, KIF5A, KIF9, KLHL3, KLHL42, LDB1, MARK2, MDM4, MTHFR, MTMR12, MUC1, MYL1, MYLK, MYO3B, NARS1, NGDN, NME1, NME2, NR2E1, NRP1, NTSR1, NUCKS1, NUP210L, NUP93, PDC, PDGFB, PDPK1, PDPR, PELI1, PHF2, POU4F2, PPARGC1A, PPP1R12A, PPP2R2C, PREX2, PRKCE, PSEN1, PSMA6, PTCD2, PTPRN, RAB5C, RAB7A, RAD51, RARB, RASGRP4, RBBP5, RELA, REM1, REXO4, RIMS4, RNF14, RNF40, RNF6, RPL38, RTP2, SCAP, SCT, SCYL1, SEC22C, SFPQ, SKOR2, SLA2, SLC12A3, SLC1A7, SLC22A5, SLC26A1, SLC8B1, SMAD3, SMARCD2, SORT1, SPI1, SPTBN2, SQSTM1, SREBF1, STAP1, SYT17, SYT4, TDP2, TEP1, THOC7, TRAF5, TRAK1, TRIAP1, TRIM28, TTBK2, TUT4, TWIST1, USP15, UTP23, VDR, VTI1B, ZFP36

Column: NIHMS1554664-supplement-Sup_DataSet_4.xlsx-GO_BD_AB-Unnamed_31
Genes (175): ACSL3, ACTN1, ACTN2, ADA2, ADGRB1, AIP, AKAP8, AKT1, ALKBH1, ANAPC4, ANAPC5, APOE, ARAP2, ARFGEF2, ARHGEF10L, ARID3B, BAG1, BBS1, BCAS2, BCAT1, BCL2L1, BEST3, BOLL, CALM1, CAMSAP1, CBFA2T3, CCAR2, CCNT1, CCT8, CD248, CD6, CDHR1, CDK12, CDK3, CHAC1, CHRNB2, CLDN18, CLTA, CNIH4, CNTLN, CRK, CRMP1, CROCC, CRTC1, CYBA, CYLD, DAO, DNMT1, DNMT3A, EBF2, EEA1, EIF2B4, ERO1A, FEZ1, FGF10, FGF9, GABBR2, GDI2, GRM2, GSK3B, HARS2, HMOX1, HSP90AB1, HTR1B, IGF2, IGSF9B, IL6, ILF3, INHA, KIF16B, KIF20B, KLHL35, KMT2A, KRT19, LCP1, LMCD1, LSM4, LYN, MAP2, MAP2K4, MAPKAPK5, MAS1, MDM2, METTL21A, MIEN1, MPPE1, MTMR2, MYF6, MYLK2, MYO5B, MYO9A, NFYB, NKX2-2, NME2, NME6, NPR3, NQO2, NRCAM, NUAK1, OXTR, PAK5, PCID2, PCSK9, PDCD11, PICALM, PIK3CA, PIK3R1, PKP2, PLA2R1, PLEK, POLB, PPP1R3C, PPP1R7, PRKACA, PSEN1, PTK6, QPCT, RAB11A, RAPGEF1, RIMS1, RIT2, ROCK1, RPP30, RPSA, RYR2, S100A14, SARS1, SCN2A, SDCCAG8, SEC23A, SERPINB4, SEZ6L2, SHANK1, SLC22A7, SLC2A8, SLC8A3, SMARCA4, SNCA, SNRNP70, SNRPA1, SNTA1, SOX6, SPG11, SREBF1, SRR, SSBP2, STAP1, STAU1, STK11, STMN3, STX4, SUPT6H, SYNCRIP, TAF6, TAS2R50, TCF12, TGFBRAP1, TNFRSF9, TNR, TOPORS, TRAF5, TREH, TRIM46, TRPM5, TSC2, TUBA3D, ULK2, UNC13B, UROS, VDR, WNK1, YARS1, YWHAE, ZBTB16, ZFAT

Column: NIHMS1554664-supplement-Sup_DataSet_4.xlsx-GO_BD_AB-Unnamed_32
Genes (166): ABAT, ACAD10, ACOT7, ACTR1A, ADCY2, ADORA1, AKAP9, ALX4, ANO6, ANXA9, AP2A2, APOA1, APOE, AQP2, ARHGEF2, ARHGEF5, ASF1A, ASIC4, ATG16L1, ATP1B1, AVPR1A, BIRC5, BMAL1, BRAP, CACYBP, CAD, CARS2, CASR, CCN3, CDC42, CDYL, CHMP1A, CHRNA5, CLIP1, CLK2, CNIH3, COPB1, COX4I2, COX6B1, CSK, CTCFL, CTDP1, DAG1, DCAF1, DDN, DERL3, DHH, DNAJA1, EIF3A, ELOF1, EPHA3, EPHX2, EPYC, FBXO31, FERMT2, FGF22, GAS6, GATA4, GATAD2A, GCKR, GGT7, GLT8D2, GNGT1, GOT2, GRPEL1, GSK3B, HDAC2, HIPK3, HNRNPK, HYAL2, IMPDH2, INPP5K, INS, KAT6B, KCNMB4, KDM5A, KLF6, KLHL1, LDB1, LGALS13, LMAN1, LMF1, LRIG2, LZTS3, MAP2K1, MAP2K3, MAPK3, MAPK8IP1, MAPKBP1, MIF, MTOR, MTTP, MYB, MYF5, MYL2, MYL9, MYO1G, NAPA, NDC1, NDEL1, NDRG4, NDUFA13, NOS1, NOS1AP, NOTCH3, NPR3, NSD3, OAT, PBRM1, PDGFB, PELI1, PEX6, PINK1, PPP1R12A, PPP4R4, PRKACA, PRLR, PRMT1, PRPF3, PSEN1, PSMA2, PTGES3, PTN, PTPN23, PTPRU, QSOX1, RAB11A, RAB28, RAD9A, RAD9B, RARS1, RASA1, RASAL2, RASGRF1, RBMS1, RHOA, RNASEL, ROM1, RPS14, RPS21, SAR1A, SHANK2, SIRT2, SIX1, SLC26A4, SLC26A7, SLC9A5, SPO11, STK3, SYNE1, SYT4, TAS2R13, TECTB, TEP1, TICAM1, TIMM50, TMEM33, TNFRSF1A, TNIP3, TRPM2, TUBB1, UFL1, USP10, VPS18, ZDHHC5, ZNF365

Column: NIHMS1554664-supplement-Sup_DataSet_4.xlsx-GO_BD_AB-Unnamed_33
Genes (169): ABCB11, ABCG1, ABI1, ACADL, ADD2, ADGRF5, ADGRL1, ADORA2A, AIPL1, AKR1B1, ALDH3A2, APC, APOBEC3F, ARHGEF5, ARL6IP1, ATAD5, AZGP1, B4GALT1, BACH1, BAX, BCHE, BCL11B, BLOC1S6, BMS1, BRCA2, CALM1, CAMK2B, CAV1, CCL21, CD59, CELF3, CHRNB1, COL18A1, COMT, COX4I1, COX7C, CPEB3, CREB3L3, CROCC, CRY2, CRYBA1, CSK, CST3, CTCFL, CTSC, CTSD, CTTNBP2, DHFR, DNM2, EBF2, EED, EGF, EHD4, ELOVL1, ELP3, EMX1, EPM2AIP1, EPRS1, ERBB2, FEZ2, FGFR1, FKBP1B, FTCDNL1, FZD3, GABRA6, GIMAP7, GJD4, GNAO1, GNAQ, GNAT3, GNB1, GPR176, GSTZ1, H3-3B, HAS2, HRH2, HSPA8, IMPA1, ISL1, KAT6B, KCNC1, KDELR3, LBP, LILRA2, LIN28A, MAG, MAP1A, MAP1LC3A, MAPK14, MEF2A, MMACHC, MPPE1, MSH4, MUC1, MYO15A, MYO1C, NANOG, NCKAP1, NLK, NOLC1, NPY2R, NR1D1, NR3C1, NT5C2, NTRK2, P2RX7, PDGFRA, PEX1, PIAS4, PIK3CA, PKP4, POR, PPARG, PPP2R1A, PREX1, PRPF31, PSD4, PSMD3, PSME3, PTN, RAB10, RAB5A, RAPSN, RBBP6, RC3H1, RECK, RELT, RGS1, RNF31, RNF34, RNF8, ROCK1, SCD, SESN2, SHANK1, SHC3, SKIL, SKOR2, SLC26A3, SNRPF, SRD5A1, SSBP3, STX10, STXBP1, TAF3, TBC1D22A, TBC1D23, TCAP, TCP10L, TDP2, TGFB1, TIPIN, TMED7, TP53BP1, TPR, TRMT10C, TTBK1, TWF2, TXK, TXNDC9, VPS33A, VPS35, VPS9D1, WDR82, WIPI2, WNK1, WNT8A, YBX3, ZNRF3

Column: NIHMS1554664-supplement-Sup_DataSet_4.xlsx-GO_BD_AB-Unnamed_34
Genes (164): ABAT, ABI2, ACADVL, ACSM2B, ACTB, ADCY6, AIF1L, AKR1C3, AMPH, ANXA1, AP3B2, APEX1, APOA1, ARHGAP15, ATP1A2, B4GALT1, BAX, BAZ2A, BBS4, BCAR1, BLOC1S1, BRINP1, CAMSAP3, CBFB, CCK, CDC23, CDC73, CDH3, CDK12, CDK5RAP3, CDK6, CDKN2C, CEACAM8, CEBPA, CIP2A, CKAP2, CNDP2, COL11A1, CPSF4, CRHBP, CTDP1, DHCR24, DNM1, DUSP26, DYRK2, EGR2, EHD4, EPHX2, EXOC5, EXOSC4, EZH2, EZR, FARSB, FASTKD4, FGD3, FIBP, FLT4, FSCN1, GABRP, GATAD2A, GDI2, GET4, GHRHR, GLRA1, GNAS, GRIA1, GUCY1B1, H3-3B, HAP1, HAVCR2, HDAC7, HOXD10, HSPA8, HTR1A, HYAL2, INS, ITPKA, KATNAL1, KCNC3, KLHL10, LDLR, LDLRAP1, LHX6, LIMCH1, MACROH2A1, MAP2, MAP4, MBD4, MCM6, MEIOB, MEIS3, MUC1, MYOD1, NARS2, NEDD4, NEURL1, NLGN1, NME9, NSF, PARD3, PBX1, PEX11B, PITPNM2, PITX1, PLEC, POR, POU4F3, PPP1R3C, PPP3CB, PRDM1, PRDM7, PRKN, PRTFDC1, PSMD11, PTCH2, PTPN1, PXN, RAB20, RAB4A, RAB5B, RABL2B, RARA, RC3H1, RIOK2, SAG, SCN1A, SEC24B, SEMA7A, SENP3, SGK3, SLC13A3, SLC34A1, SLC4A10, SLPI, SMAD6, SMCR8, SNCA, SPPL2A, SPRED1, SRI, STRN4, STX10, STX1A, STX1B, SUN1, TAS2R46, TBC1D17, TENM2, TICAM2, TMED2, TNFRSF11A, TNNC2, TRH, TRIM21, TSR1, TXNL4B, VIPR1, VPS11, WDR19, XBP1, XRN2, YIPF1, ZDHHC1, ZNF451

Column: NIHMS1554664-supplement-Sup_DataSet_4.xlsx-GO_BD_AB-Unnamed_35
Genes (159): ACAT1, ACVR1, ADGRE2, AFG1L, ANKRD27, AP3S1, APOE, ART1, ASH2L, BMPR1B, BRD7, CAMK2G, CASP8, CAV1, CC2D2A, CCNT1, CD36, CDK5, CDK5RAP2, CENPA, CEP97, CFAP410, CHRNA3, CHRNB3, CNGB1, CNN2, COX4I2, CRACR2A, CRH, CRTC2, CRY2, CSNK2A2, CST3, CYP11B2, CYP24A1, DGKD, DLG4, DLL4, DMRT3, DNM1L, DNTT, DUSP3, ECSCR, EDN1, EIF4H, ELMO2, ELP2, EP300, ESCO2, EZR, FBLL1, FBLN5, FBXL19, FEN1, FGD2, FGF20, FGFR1, FLRT3, FUBP1, FURIN, GATA3, GLDC, GNAI3, GNAT2, GOLGA4, GRM2, GSTM1, HDAC4, HOOK2, HSD17B4, IGSF22, INS, IRF4, ITGA9, ITGAV, JADE1, JTB, KDM2B, KLHL20, KLHL21, KMO, LRPPRC, LRRC8E, LRRK2, LYN, MACF1, MDM2, MET, MIF, MPP2, MYO15A, MYOM1, NDC1, NETO2, NQO2, NR4A1, NRCAM, NSUN4, NUCKS1, P2RX6, PAK1, PFKP, PIK3CB, PIK3R2, PIK3R4, PIWIL4, PLCB2, PPA2, PPP1R1B, PPP1R9B, PRKAA1, PROS1, PSD, PTEN, PTPN4, RAB21, RAB35, RAP1GAP, RASGRF1, RBM24, RBM4, RELA, RFFL, RORB, RPGRIP1L, RPSA, SDK2, SELENOS, SEPTIN4, SEZ6, SFMBT1, SGK1, SLC23A2, SLC24A1, SNAPIN, SOX9, STAR, STX1B, SUMO1, TAS2R43, TECR, TIGAR, TNFRSF9, TRIM28, TRIM5, TXNL4A, USO1, VAV2, VWF, WDR5, WFS1, WHAMM, WNT8A, XCL1, YARS2, YEATS2, YKT6, ZDHHC12, ZDHHC2

Column: NIHMS1554664-supplement-Sup_DataSet_4.xlsx-GO_BD_AB-Unnamed_36
Genes (156): ACACB, ACADM, ACVRL1, ADCY2, AKT2, ANTXR2, AP2A1, ARFGAP1, ARHGEF1, ATP1A4, BBS1, BRINP1, BTBD2, CACNA1I, CAMSAP3, CAPZB, CAV3, CCT4, CDC34, CDKN1B, CHD5, CHI3L1, CHRNA6, CNNM2, CNOT12, CNTNAP1, COMT, COX4I1, COX5B, CPEB3, CRB1, CRH, CTDP1, CXCL12, CYP4F2, DDX59, DHX9, DNA2, DNMT1, DRD2, ECE1, ENPP1, ERBB3, EXOSC10, EXOSC6, EZR, F7, FGD4, FLRT1, FOLR2, FOXA1, FOXP1, GBF1, GNA11, GNL3, GP1BA, GPC1, GPM6A, GSK3B, GSTM5, HES2, HOMER3, HSPB1, HTR1D, ITGB1, KCNA2, KLHL22, KLHL26, LHCGR, LHX5, LRRC8C, MACF1, MAP1LC3A, MCOLN1, MPP2, MTAP, MYH7, MYL11, MYL12A, MYLK, MYO3A, NAPA, NEURL1, NGFR, NHERF1, NOA1, NRXN2, NTRK3, NUCKS1, OAS1, OPA1, ORC1, P2RX7, PARK7, PEF1, PER2, PGAP3, PICK1, PIK3CG, PIN1, PKM, PKN2, PLEKHJ1, PML, PNPLA8, POLR2H, POR, PPARG, PPDPF, PRKACA, PRLH, PRMT7, PSMD9, PTEN, RAN, RAPGEF2, RELA, RHOB, RIF1, RNF34, RNF6, RP1, RPS21, SAR1A, SART1, SCYL1, SDCCAG8, SEC24B, SHANK2, SHC1, SLC12A1, SLC12A2, SLC4A10, SMC3, SNAI2, SNRPG, SPPL3, STAT5A, SYNJ2, TAF3, TAS2R20, TCF12, TESK2, TJP2, TLE2, TMEM108, TNK2, TRAK1, TRIM54, TUT4, ULBP2, UNK, WARS1, XCL2, YARS2, YBX3

Column: NIHMS1554664-supplement-Sup_DataSet_4.xlsx-GO_BD_AB-Unnamed_37
Genes (150): ACHE, ACTN2, AKAP6, ANK3, ANKRD53, AP3M1, ARID1A, ASIC1, ASPM, ATAD1, AVPR1A, BAG2, BAHD1, BET1, BIN1, BRMS1, C1QBP, CATSPERB, CCT3, CDC42, CDK10, CDK5RAP3, CDON, CEACAM1, CHIT1, CHRNB4, CIB2, COQ6, CPS1, CRYAB, CSF3, CTH, CTNNA2, CTNNBL1, CYBA, CYP4F12, DAZAP2, DEPDC5, DGKD, DNAJC10, DNAJC3, EIF2S1, FAP, FASTKD1, FKBP1A, FOXA2, GNB1, GOSR2, GRIK5, GSTM3, HDAC4, HIP1R, HIPK3, HNRNPK, HSPD1, HTR7, IDO1, IFT122, IGSF9, INPP5K, IPO5, IQGAP2, KATNB1, KCNQ2, KLHDC8A, KMT2D, KPNB1, LAMB1, LRRC8D, MAEA, MAP2K4, MAPK1, MET, MKLN1, MNX1, MTOR, MYO3A, MYO9B, NCKAP1, NEDD4, NFYC, NIPSNAP1, NLRC4, NME1, NUP93, OCSTAMP, P2RX3, P2RX6, PLCE1, PLS1, POLR3GL, POP7, POR, PPP1R9A, PPP2R5A, PPP2R5C, PRKAA1, PRKACA, PRKCA, PRKRIP1, PRMT7, PRNP, PUM1, RAB10, RBX1, RER1, RIMS4, RRS1, RTN4RL1, S100A7, SBNO2, SCYL1, SKIC8, SLC1A4, SLC25A1, SLC26A1, SLC34A1, SLC6A1, SLC8A3, SNRNP200, SRCAP, SREBF1, STUB1, STYK1, STYXL1, SUCLA2, SYK, SYNE2, SYNM, TARS2, TAS2R30, TBC1D17, TCF12, TCF3, TH, TLR4, TMEM230, TP53, TP73, UBE3A, UBN1, ULBP3, UVRAG, WAPL, WARS1, WDR82, YWHAB, YWHAE, ZDHHC16, ZNF304

Column: NIHMS1554664-supplement-Sup_DataSet_4.xlsx-GO_BD_AB-Unnamed_38
Genes (155): ABCC2, ACADVL, AGO4, AKAP6, ANP32B, ARL6IP1, ASNS, ASPM, ASTN2, BET1, BLOC1S4, BRAF, BRD4, BRD7, BTBD1, BTRC, CALM3, CAPZB, CBX7, CCT2, CDK13, CDK5R1, CDO1, CHRNA4, CLIP3, CNGB1, CNGB3, CNIH3, CRY2, CYP4A11, DAG1, DDX5, DHPS, DMGDH, DNM2, DOCK2, DPYSL2, DRD2, DST, DUSP3, EDN1, EHD1, EIF2AK2, EIF4ENIF1, ELMO2, EPM2A, EPS8L1, ERBB2, FAF1, FARS2, FGF2, FGFR1, FGFR2, FOXM1, FTCD, GHSR, GNB1, GOSR1, GPR157, HES1, HIF1A, HLTF, HTR1B, IDH1, INPP5K, IQCF1, JPH1, KAT6A, KBTBD6, KCNJ10, KMT5C, LRRC4, LRRK2, MAF, MAP2K6, MAPK1, MBTPS1, MCM7, MDH1B, MRM2, MRPS11, MTIF2, MTOR, MUS81, MUTYH, MYO7A, MYO9B, NEB, NEFH, NKX2-1, NKX2-2, NME2, NR2C1, NR2E1, NUP98, PEX14, PHOX2B, PML, POU4F2, PPP1R12A, PPP1R3D, PPP1R3E, PRKCD, PRKCZ, PRKN, PROX1, PRPF38A, RAB10, RAB29, RANGAP1, RANGRF, RASA1, RHOA, RIMS1, RIPK1, RP1, RPH3A, RPLP0, SAG, SFR1, SKIC8, SLAIN2, SLC18A3, SLC26A7, SLIT2, SMURF1, SNAP91, SNX5, SPCS1, SPHK2, STX1A, SUN2, SUPT16H, SYT1, TARS2, TAS2R31, TBC1D22B, TBCD, TENM2, TEX101, TGFBR1, TIMM10, TNP1, TRPM2, TTBK2, TTR, UGGT2, UHRF2, USP33, VPS9D1, WDR1, XYLB, ZDHHC23, ZMAT2, ZMYND8
